Gene lists read by software from the paper's tables and supplementary files (Rummagene). Names were converted to human gene symbols, whatever the organism studied; row order is not kept.

Genes (8): EPHA3, DVL2, PSMB1, CD38, PKD1, CLK1, CELSR3, FLT4
Column: bsr-40-bsr20191731.nxml--mRNA
Caption: Eight genes with AUC values > 0.75 were identified to be ICM susceptibility genes (**Table 3**)  Classification accuracy of ICM susceptibility genes and lncRNAsCD38PKD1PSMB1FLT4CELSR3EPHA3CLK1DVL2

Paper: PMC6981099
